Gene lists read by software from the paper's tables and supplementary files (Rummagene). Names were converted to human gene symbols, whatever the organism studied; row order is not kept.

Genes (105): AKT1, AKT2, AKT3, ALDOA, ALDOB, ALDOC, ANGPT1, ANGPT2, ANGPT4, ARNT, BCL2, CAMK2A, CAMK2B, CAMK2D, CAMK2G, CDKN1A, CDKN1B, CREBBP, EDN1, EGF, EGFR, EGLN1, EGLN2, EGLN3, EIF4E, EIF4E1B, EIF4E2, EIF4EBP1, ELOB, ELOC, ENO1, ENO2, ENO3, ENO4, EP300, EPO, ERBB2, FLT1, GAPDH, HIF1A, HK1, HK2, HK3, HKDC1, HMOX1, IFNG, IFNGR1, IFNGR2, IGF1, IGF1R, IL6, IL6R, INS, INSR, LDHA, LDHAL6A, LDHAL6B, LDHB, LDHC, LTBR, MAP2K1, MAP2K2, MAPK1, MAPK3, MKNK1, MKNK2, MTOR, NFKB1, NOS2, NOS3, NPPA, PDHA1, PDHA2, PDHB, PDK1, PFKFB3, PFKL, PFKM, PFKP, PGK1, PGK2, PIK3CA, PIK3CB, PIK3CD, PIK3R1, PIK3R2, PIK3R3, PRKCA, PRKCB, PRKCG, RBX1, RELA, RPS6, RPS6KB1, RPS6KB2, SERPINE1, SLC2A1, STAT3, TEK, TF, TFRC, TIMP1, TLR4, VEGFA, VHL
Column: NIHMS1977211-supplement-MMC5.csv--Unnamed_0

Genes (72): ACSS1, ACSS2, ADH1A, ADH1B, ADH1C, ADH4, ADH5, ADH6, ADH7, ADPGK, AHR, AKR1A1, ALDH1B1, ALDH2, ALDH3A1, ALDH3A2, ALDH3B1, ALDH3B2, ALDH7A1, ALDH9A1, ALDOA, ALDOB, ALDOC, BPGM, DLAT, DLD, ENO1, ENO2, ENO3, ENO4, FBP1, FBP2, G6PC1, G6PC2, G6PC3, GALM, GAPDH, GAPDHS, GCK, GPI, HK1, HK2, HK3, HKDC1, LDHA, LDHAL6A, LDHAL6B, LDHB, LDHC, MDH1, MDH2, MINPP1, PCK1, PCK2, PDC, PDHA1, PDHA2, PDHB, PFKL, PFKM, PFKP, PGAM1, PGAM2, PGAM4, PGK1, PGK2, PGM1, PGM2, PKLR, PKM, POR, TPI1
Column: NIHMS1977211-supplement-MMC7.csv--Unnamed_0

Genes (31): ACLY, ACO1, ACO2, CS, DLAT, DLD, DLST, FH, IDH1, IDH2, IDH3A, IDH3B, IDH3G, MDH1, MDH2, OGDH, OGDHL, PC, PCK1, PCK2, PDHA1, PDHA2, PDHB, POR, SDHA, SDHB, SDHC, SDHD, SUCLA2, SUCLG1, SUCLG2
Column: NIHMS1977211-supplement-MMC6.csv--Unnamed_0

Genes (218): ABI2, ACTB, ACTG1, ACTN1, ACTN4, ACTR2, ACTR3, ACTR3B, ACTR3C, APC, APC2, ARAF, ARHGAP35, ARHGEF1, ARHGEF12, ARHGEF4, ARHGEF6, ARHGEF7, ARPC1A, ARPC1B, ARPC2, ARPC3, ARPC4, ARPC5, ARPC5L, BAIAP2, BCAR1, BDKRB1, BDKRB2, BRAF, BRK1, BUB1B, CDC42, CFL1, CFL2, CHRM1, CHRM2, CHRM3, CHRM4, CHRM5, CRK, CRKL, CXCL12, CXCR4, CYFIP1, CYFIP2, DIAPH1, DIAPH2, DIAPH3, DOCK1, EGF, EGFR, ENAH, EZR, F2, F2R, FGD1, FGD3, FGF1, FGF10, FGF16, FGF17, FGF18, FGF19, FGF2, FGF20, FGF21, FGF22, FGF23, FGF3, FGF4, FGF5, FGF6, FGF7, FGF8, FGF9, FGFR1, FGFR2, FGFR3, FGFR4, FN1, GIT1, GNA12, GNA13, GNG12, GSN, HRAS, INS, INSRR, IQGAP1, IQGAP2, IQGAP3, ITGA1, ITGA10, ITGA11, ITGA2, ITGA2B, ITGA3, ITGA4, ITGA5, ITGA6, ITGA7, ITGA8, ITGA9, ITGAD, ITGAE, ITGAL, ITGAM, ITGAV, ITGAX, ITGB1, ITGB2, ITGB3, ITGB4, ITGB5, ITGB6, ITGB7, ITGB8, KNG1, KRAS, LIMK1, LIMK2, LPAR1, LPAR2, LPAR4, LPAR5, MAP2K1, MAP2K2, MAPK1, MAPK3, MOS, MRAS, MSN, MYH10, MYH11, MYH14, MYH9, MYL10, MYL11, MYL12A, MYL12B, MYL2, MYL5, MYL7, MYL9, MYLK, MYLK2, MYLK3, MYLK4, NCKAP1, NCKAP1L, NRAS, PAK1, PAK2, PAK3, PAK4, PAK5, PAK6, PDGFA, PDGFB, PDGFC, PDGFD, PDGFRA, PDGFRB, PFN1, PFN2, PFN3, PFN4, PIK3CA, PIK3CB, PIK3CD, PIK3R1, PIK3R2, PIK3R3, PIKFYVE, PIP4K2A, PIP4K2B, PIP4K2C, PIP5K1A, PIP5K1B, PIP5K1C, PPP1CA, PPP1CB, PPP1CC, PPP1R12A, PPP1R12B, PPP1R12C, PTK2, PXN, RAC1, RAC2, RAC3, RAF1, RDX, RHOA, ROCK1, ROCK2, RRAS, RRAS2, SCIN, SLC9A1, SOS1, SOS2, SPATA13, SRC, SSH1, SSH2, SSH3, TIAM1, TMSB4X, TMSB4Y, VAV1, VAV2, VAV3, VCL, WASF1, WASF2, WASL
Column: NIHMS1977211-supplement-MMC4.csv--Unnamed_0

Genes (108): ACTB, ACTG1, AFDN, ARHGAP35, ARHGAP5, BCAR1, CD99, CD99L2, CDC42, CDH5, CLDN1, CLDN10, CLDN11, CLDN14, CLDN15, CLDN16, CLDN17, CLDN18, CLDN19, CLDN2, CLDN20, CLDN22, CLDN23, CLDN24, CLDN25, CLDN3, CLDN34, CLDN4, CLDN5, CLDN6, CLDN7, CLDN8, CLDN9, CTNNA1, CTNNA2, CTNNA3, CTNNB1, CTNND1, CXCL12, CXCR4, CYBA, CYBB, ESAM, EZR, F11R, GNAI1, GNAI2, GNAI3, ICAM1, ITGA4, ITGAL, ITGAM, ITGB1, ITGB2, ITK, JAM2, JAM3, MAPK11, MAPK12, MAPK13, MAPK14, MMP2, MMP9, MSN, MYL10, MYL11, MYL12A, MYL12B, MYL2, MYL5, MYL7, MYL9, NCF1, NCF2, NCF4, OCLN, PECAM1, PIK3CA, PIK3CB, PIK3CD, PIK3R1, PIK3R2, PIK3R3, PLCG1, PLCG2, PRKCA, PRKCB, PRKCG, PTK2, PTK2B, PXN, RAC1, RAC2, RAP1A, RAP1B, RAPGEF3, RAPGEF4, RASSF5, RHOA, ROCK1, ROCK2, SIPA1, THY1, TXK, VAV1, VAV2, VAV3, VCAM1
Column: NIHMS1977211-supplement-MMC3.csv--Unnamed_0

Paper: PMC11046450
